Paper: PMC11364849
Gene lists read by software from the paper's tables and supplementary files (Rummagene). Names were converted to human gene symbols, whatever the organism studied; row order is not kept.

Column: 41467_2024_51828_MOESM5_ESM.xlsx-somatic_driver_variants-Gene_refGene; 41467_2024_51828_MOESM9_ESM.xlsx-Figure_2B-C-Gene_refGene; 41467_2024_51828_MOESM9_ESM.xlsx-Suppl_Figure_2-Gene_refGene
Genes (89): KEAP1 SOX17 VCAN SEMA3D CFC1 ATRNL1 SIGLEC5 DDX1 GORASP2 KRAS LAMA5 RELN PTPRZ1 NYAP1 FAT4 COPS9 CACNA1D OR10A6 ANKS1B TP53 AP2A2 ZFHX4 SF3A1 FLT3 ASTN2 ZNF462 AGBL1 HEPHL1 ZNRF3 TCF4 MMP2 DYNC2I1 HK2 CCDC78 EPB41L3 KLHL2 FOXN2 GGA1 SOX5 IFFO1 IHH DGKI TGFBR2 HTR2A CLVS1 SORCS1 COL4A2 KCNH7 SYNPO HEATR1 SLC22A1 CDHR1 GID4 NOTCH1 CTNNA1 MACF1 ANK3 ZNF536 GPC4 DST FFAR2 KERA NUP98 DDX41 POU4F2 PRDM9 SIX6 MYBL2 JAKMIP2 NR0B1 FAM171A1 ZNF93 COL11A1 APC ZFR CCNB1IP1 FRG1 CASQ2 SIGLEC14 NELL1 SPTBN2 TRPC5 FNDC3B CADPS2 RBMX ZNF404 AGO3 SGCD DBF4

Column: 41467_2024_51828_MOESM7_ESM.xlsx-Supplementary_Table_XXX__driver-gene_name; 41467_2024_51828_MOESM9_ESM.xlsx-Figure_2D-gene_name
Genes (893): TNFRSF14 SIK3 ZMYND10 FGFBP1 NUP133 PRDM2 CCDC66 EPHA2 UGT2A1 TP53INP1 ROBO2 TSPYL2 DIAPH1 ZNF384 ARMCX3 DPYS AHI1 MAP2K7 EPHA7 FLG FBLN2 RAVER1 CHD4 PIGC NBPF1 GNA15 PPARG FLI1 CDKN1A TSPYL4 HLA-DRB1 C19orf53 RBM15B HMGA1 CTIF PRDM1 DAZAP1 TSPYL1 FUBP1 MORN1 PCDH10 NMUR2 FDX1 CPNE5 HMCN1 FILIP1L NF2 PDZRN3 PRAMEF4 LGSN DAB1 ELAVL1 HLA-DQA1 MAST1 ZCCHC12 ZNF711 CLK4 DEPDC5 PRKAB2 CDKN2B OPRD1 FRG1 MOG IGF2 OR7G3 RHOA TXNIP FKBP5 MACF1 DDR1 EPHA5 ICAM3 SFPQ ATP6V1G2 ADGRG6 RSPO3 CREB3L3 NPR3 GALNTL6 ATP6V0B MAN2A1 DOK6 CCNC ZNF620 GRIK3 S100A8 HNRNPD DSP MROH1 CAMTA1 ELF4 ALPK2 PTPN2 PRRX1 CAP2 MEF2D THOC7 AMOT BRD4 PAK3 NTRK1 OSMR RASA1 SLC6A9 AGGF1 RSPO2 DNAH8 GFRAL VEGFA SNRNP48 SNRK SLC44A5 TYK2 KDM1B C7 DNAH12 C6orf62 LARP1 YES1 PHKA2 ECT2L IL7R MTOR FOXR1 EZR NUP210L FRMD7 CDKN2A NTRK3 RCC1 FANCF ID3 CTNND2 GML SHPRH SPATA6 ZBTB35 ABL2 CPEB2 TBC1D22A TP73 NBN DST CADM2 SDHC PREX2 CLEC4G RGS18 ATAD3B STAG2 LY6K OTOP1 GCSAML UBA6 CACHD1 ARHGEF10L MAP2K2 TFEB TMEM165 APC TDRD5 CRP CDC5L E2F3 HDAC1 DSEL PRKACA STIM1 PIK3R3 PARVG CXXC5 LAMA2 ADCY2 RYBP MYO5B SLURP1 MALT1 FAM47C CCND2 ZNF558 LYPD8 NFKBIE SHE CCK CLIC5 KRAS CASP3 MDM4 S100A1 HLA-F CDH6 TCF4 AP1B1 SDCCAG8 RPS6KA3 FSTL5 ASB9 EIF3G SMG5 LAPTM4B CHDH FOXO4 GRAMD1B TMEM128 SPANXN1 NCAM2 FBN2 ODAM DRD5 DOT1L TMPRSS4 MYCL PES1 ATP6AP1 PRPF38B EIF1AX REEP5 RIT1 TRIM23 RNF4 MRPL36 NCAPD3 GTF2B DUSP16 HUWE1 ANKRD50 GAB3 SESN2 CDC23 WBP11 DHX16 TGIF1 PGR DCAF15 EBF1 ATRX SERPINB13 MEF2C PHLPP1 RASSF6 MBD1 KDM6A SETDB1 KCNQ3 ETV3 DPH3 FMR1 NBPF8 SEMA6B MTCP1 LUZP1 LRIG1 SRSF3 DERL1 CDC25A AKT3 GNA11 PPP3CA MLLT1 ZCWPW2 ITK MTFR1L CLTCL1 DDX20 TRIM27 PLSCR4 PRRT3 RAD21 USP28 UGT2A2 GRIK2 SLC34A2 SPTA1 SACK1B STIM2 RFC1 CBL TRAIP MAPK1 DNM2 PBRM1 OBSCN TTC4 TNPO1 FOXQ1 TCF21 EPS15 RNF217 ZNF165 STARD6 HNRNPCL1 MCHR2 BCL9L WNT5B SERHL2 COL21A1 CASZ1 KHDC3L URB1 KLHL8 RPL10 LZTR1 TNF CSDE1 NSD1 TFE3 MYOD1 SYF2 TCERG1 ADAMTS9 GATA1 MLH1 MAML2 TDRD10 SSX1 FANCD2 SMARCB1 LATS1 CAST MED16 WLS TKTL2 USP51 RNF26 ASCC2 RALYL TLR9 DNMT1 NOTCH4 KLHL17 MUTYH HLA-A TRPS1 P2RY8 RAF1 GATA6 SMARCA1 CD74 DDX10 PLCH2 ONECUT2 KCNQ5 PLRG1 APOL2 SPATA19 SMTN BRINP3 TCF3 KDM5A DDX41 TRMT44 BACH2 SLITRK2 LCK KHSRP S100A7 PKD2 ZCCHC2 COX7C MMEL1 ZMYM3 ADAMTS19 UBR5 SERPINB7 GSTA4 ANKRD12 LEPR CDC20 RIMS2 TERT FBXL17 PTPN13 ADGRB3 BCL2 ARHGEF3 B4GALT3 CASP9 HLA-B NCAPH2 EP300 NR1D2 PTCHD4 DLL1 RBM10 ARHGEF18 ZNF717 TAF11 SMAD2 SNX25 CCR5 CSNK1E SNRPD3 OLIG2 COL12A1 SLC35F1 DDX3X EEF1A1 SETBP1 OMA1 ACVR2B ELF3 FBLN1 SMARCA4 POU2AF1 TNFAIP3 ADAMTS5 PDLIM5 AR CMTR1 LEF1 ZSWIM6 RNF185 MUC6 WDR64 FHIT ARHGAP26 GRM1 SMG7 ARHGEF6 MITF SKI INTS12 POLRMT PHF5A SLC44A3 ZC3H11A ZBTB7B U2AF1 EDEM1 RPL34 SDF4 ARNT PHF6 PDGFB EEF1D CABLES1 HSP90AB1 ARAF TCEAL6 ALB CYLC1 DAXX PDS5A MRPS14 LYL1 PCDHAC2 APOBEC3B STK11 ADGRL3 LMNTD2 TAL1 MOV10 FLT4 NPM1 RECQL4 CXADR CDKN1B ARHGAP4 PPM1F CNDP2 SLC7A13 ESR1 VCPIP1 BCORL1 MYB C3AR1 RPL22 FOXM1 FBXO28 SULF1 PRDM16 UBE2J2 PTDSS1 XPNPEP2 CDYL NIPBL ZNRF3 INTS6L ROS1 NAP1L2 CD1B NOC2L ATXN3L PIM1 EWSR1 HCN1 ARID1B EIF3E ELOF1 MSH3 LRRC47 ZC4H2 CLASP2 NRG2 EPB41 KMT2A GNB1 EPPK1 MAP3K4 DDR2 OXCT2 DYRK1A P4HTM FOXP1 MAST4 C2CD5 CD70 CD1A C3 ADRA1B MMS22L DIAPH2 FAT1 CNKSR1 AREG S100A7A NCAPG RPS27 CRLF2 KLHL5 BMAL1 DHX15 ANKRD17 RICTOR ETNK1 GPC3 PBX1 ELK4 TNPO2 CDC37 CDC73 IFI44L CCND3 FCRL4 YBX3 CNBD1 SNTB1 CR1 DEK ETV6 CTNNB1 B3GALT6 CRBN PTPRK BRPF1 C1orf159 CACNA1D RRAS2 PKHD1 POU5F1 GABRA1 TEC PPIL1 PRKCZ TPRG1L CUL9 RASGRF2 BCOR THOC5 USP9X DDX17 CSF3R MKNK1 ZFHX4 OR51F2 HRAS NADK CDK11A GNG7 MN1 AMOTL1 ZSCAN31 MED23 TAP1 EFHD2 NCOA2 DTL ZRSR2 SLC38A3 RAD17 DROSHA FYN HEY1 EPHB2 IPO7 FLNA PEX2 PATZ1 CCR4 RUNX1 EGR1 ASCC3 CHEK2 RBMX SYTL1 VHL NELFE MAPK4 TMEM71 SLC1A3 MYH9 GRIA3 INPP5J PCBP3 EPHA3 SPATC1L TBC1D7 XCL2 NDRG1 IRF4 ZNF451 RGS7 SMC1A FSTL3 FCGR2B ATP10D FANCE ARHGEF12 ELAVL4 NDUFB9 CHRNB2 BTK BMP5 SSX2 CD1D MCM5 IRF2 CFAP276 FBXW7 DHX9 AMER1 CD209 OLFM3 WRAP73 WAS LRTM1 RTCA DSG4 XBP1 ACSL6 PHOX2B TET2 NRAS MAML1 OSBP2 RASSF8 NR1I2 DCC PDE4DIP ITPKB BCL10 SETD7 HAX1 KDR HNRNPDL COL11A1 LRRIQ3 TCF7 RBM7 TAF1 COL5A3 LDHAL6A TNRC6B SNX16 FGFR4 BIRC3 LIFR VAMP4 SLC75A1 TGFBR2 VARS2 ATM SWAP70 FCGR3A SCAF4 SPMIP3 MAP3K1 KIT BRDT GABRA6 CALCB MAGEC1 CSF1R IRF1 TIMM17A HAPLN1 RAP1GDS1 PRDM9 FAM78B FBXO9 BCL9 ERG GSTM5 CACNA2D3 LPAR3 ZKSCAN3 CRELD2 C1orf185 RS1 PPIL4 SPATA18 MXRA5 DUSP9 SLC25A17 TRIM33 PRP4K TPM3 CDON SDHD TBX22 KIF13A TAMM41 RPS15 TRPC7 BTG2 PDGFRA LMO1 SDHA STIL ZBTB16 PTPRU NSD2 DCAF12L2 TLX3 PHAX XPC KEAP1 IFITM2 OR10H2 SLC22A2 ASXL3 SH3GL1 MYC ELOC SDHB MRPL20 RMDN1 TNN ATP2B3 MYD88 DGCR8 MORC4 NUP54 CACNA1A KCNJ9 ELAVL2 PDSS2 JAKMIP2 SEMA6A OR52N1 FAM133A BHMT2 HEATR1 EOMES SLIT3 PSMG4 GPR50 NEUROG2 PABPC1 CCKBR HDAC2 JUN RBM27 ZFPM2 EEF2 QKI FAM135B FAT3 DHX30 CELF4 PTPN6 PIK3C2B MED12 FOXO3 ASPM IGLL5 CUL4B SHISA4 RHOH TMEM63A SLAMF1 CYP4F22 EXT1 TMSB4X CDKN2AIP ISX SYNCRIP VAV1 CBX6 GOPC MAP3K6 FAT2 OR52I2 WHR1 KDM5C KCNK1 LRRC75B NOTCH3 CDC25C ARID1A PCDHGA8 G3BP2 DDX6 FEM1A CDH17 ATF7IP SIRAL1 JAK1 PIK3R1 MPL LRRC7 NUP98 SGK1 MSX2 KCNT2 PABPC4 ASPNAT CHKB IFITM3 DGAT2L6 TFAP2A CEP76 RAB40A DSPP INTS7 DNAJC28 PRPF3 RUNX1T1 ICAM4 PCDH11X RPL5 GABRA2 VCAN PTPRC RGL1 KCNN2 NCAPD2 MST1R LEMD2 KCNN3 ZBTB7A SMAD4 IL6ST CXXC4 FGFR3 RBM8A CALR BCLAF1 SSX4 LRFN2 AFF4 FH AADACL4 PRRT1 PLXNB2 FGB OXNAD1 IRF6 CLDN20 CYP4Z1 RBMX2 ZNF521 ACSM4 ZNF215 NLRP3 THRAP3 EPB41L3 TRAF3IP3 CHAF1B COL22A1 HLA-DRB5 FAT4 N4BP2 SELP KCNJ5 FMN2 ZC3H12A PDGFRB PIK3CD CDKN2C RAD50 CDH10 IRS4 AP3D1 CCDC77 PPP6R2 PIP5K1A SETD2 EYA1 PDCD2 SPEN SLIT2 BCR
